Source: Rummagene, which extracts columns of genes from supplementary tables. Genes are given as human symbols even where the study used another organism, and not in the table's order.

Genes (21): ABCC6, ADA2, APP, ARHGEF15, COL4A1, COL4A2, COLGALT1, CSF1R, CST3, FAM20C, FOXC1, GLA, HTRA1, INHA, ITM2B, LAMB1, LAMC1, NOTCH3, PLOD3, TREX1, VWA5B2
Column: v1.xml-TABLE_1-Gene

Genes (5): APP, COL4A1, COL4A2, COL7A1, LAMC1
Column: v1.xml-TABLE_2-Gene

Paper: PMC13728972
